Paper: PMC12058701
Gene lists read by software from the paper's tables and supplementary files (Rummagene). Names were converted to human gene symbols, whatever the organism studied; row order is not kept.

Column: fphar-16-1562244.nxml-TABLE_1-Gene
Genes (27): ATRX, BRCA1, BRCA2, CD44, ERCC1, ERCC2, ERCC4, HAS1, HAS2, HAS3, IL6, LIG3, LIG4, MSH2, MSH3, OGG1, RAD52, RARA, RARB, RARG, RXRA, RXRB, RXRG, XPA, XPC, XRCC5, XRCC6
